Paper: PMC3047920
Gene lists read by software from the paper's tables and supplementary files (Rummagene). Names were converted to human gene symbols, whatever the organism studied; row order is not kept.

Column: jaa-3-177.nxml--GENE
Caption: already been reported to carry almost 1000 nonsynonymous SNPs coding for alternative protein sequences (**Table 3**)  Forty interacting proteins from the toll-like receptor-pathway (Figure 4), which have been reported to carry altogether almost 1000 nonsynonymous single nucleotide polymorphisms coding for alternative protein sequencesTLR1TLR2TLR3TLR4TLR5TLR6TLR7TLR8TLR9TLR10IL13IL4IL4RASTAT6RIPK2CD14
Genes (41): ACE, ADAM33, ADRB2, ARG1, ARG2, CCL17, CCL24, CCL26, CD14, CHIA, CMA1, CTNNA3, CXCR3, CYBA, FCER1A, FCER1G, GRK5, GSTM1, IL10, IL13, IL1B, IL1RN, IL21, IL33, IL33R, IL4R, IL6, MS4A2, MYB, MYLK, ORMDL3, PPARG, PTGDR2, SERPINE1, TLR1, TLR2, TLR6, TLR7, TLR8, TNF, WDR36

Column: jaa-3-177.nxml--PROTEIN
Genes (31): ACE, ADRB2, CCL17, CCL24, CCL26, CD14, CHIA, CMA1, CXCR3, GRK5, GSTM1, HLX, IL10, IL13, IL1B, IL21, IL33, IL4R, IL6, MYB, MYLK, PPARG, PTGDR2, SERPINE1, TLR1, TLR2, TLR6, TLR7, TLR8, TNF, WDR36

Column: jaa-3-177.nxml--ALOX5AP
Genes (42): ADH5, CCR3, CHI3L1, CRHR2, CTTN, EDN1, FCER2, GCLC, GSTP1, HAVCR1, HLA-G, IFNG, IL18, IL18R1, IL4, IL5RA, INPP4A, ITGB3, KAT5, LTA4H, NPPA, NPSR1, PHF11, PLAU, PTGDR, PTGER2, PTGER3, PTGER4, PTGIR, PTGS2, PTPRD, RNASE3, SCGB3A2, SFTPA2, STAT4, STAT6, TBX21, TBXA2R, TGFB1, TLR9, TNC, TNF

Column: jaa-3-177.nxml--AL5AP
Genes (22): ADH5, CCR3, CRHR2, EDN1, FCER2, GSTP1, GSX1, HAVCR1, IFNG, IL18, IL4, IL5RA, KAT5, PHF11, PTPRD, RNASE3, STAT4, STAT6, TBX21, TGFB1, TLR9, TNF

Column: jaa-3-177.nxml--TGFB1
Genes (41): AICDA, ALOX5, AOAH, C3, C5, CCL11, CCL2, CCL5, CCR5, CD40, CHRM1, CLCA1, CTLA4, CYSLTR1, CYSLTR2, DAP3, DEFB1, DPP10, ELP1, GATA3, ICAM1, IL15, IL16, IL27, IL7R, IL9R, LIFR, LTA, LTC4S, MBL2, MMP9, MYLK, NOS1, NPS, PDGFRA, RIPK2, SFSWAP, SOCS1, TAP1, TLR10, TLR4

Column: jaa-3-177.nxml--TGFB1_1
Genes (32): AICDA, AOAH, CCL11, CCL2, CCL5, CCR5, CLCA1, CTLA4, DEFB1, DPP10, ELP1, GATA3, ICAM1, IL15, IL16, IL27, IL7R, IL9R, LIFR, LTA, LTC4S, MBL2, MMP9, MYLK, NOS1, NPS, RIPK2, SFSWAP, SOCS1, TAP1, TLR10, TLR4

Column: jaa-3-177.nxml--Gene
Genes (16): CD14, IL13, IL4, IL4R, RIPK2, STAT6, TLR1, TLR10, TLR2, TLR3, TLR4, TLR5, TLR6, TLR7, TLR8, TLR9
